Gene lists read by software from the paper's tables and supplementary files (Rummagene). Names were converted to human gene symbols, whatever the organism studied; row order is not kept.

Genes (10): CALCR, CASR, CTSB, CTSK, ESR1, PTH1R, SOST, SPP1, TNFSF11, VDR
Column: main.nxml-Table_1-Target_Gene

Genes (8): CASR, CTSB, ESR1, PTH1R, SOST, SPP1, TNFSF11, VDR
Column: mmc1.xlsx-sT3_SNP_for_target_gene-exposure; mmc1.xlsx-sT4_postive_MR_anlaysis-id_exposure; mmc1.xlsx-sT4_postive_MR_anlaysis-exposure

Paper: PMC11315135
